Paper: PMC12174339 (part 1 of 4)
Gene lists read by software from the paper's tables and supplementary files (Rummagene). Names were converted to human gene symbols, whatever the organism studied; row order is not kept.

Column: 41467_2025_60857_MOESM4_ESM.xlsx-p62_cargo-HGNC_gene_name
Genes (1593): RPL22L1 TRIM4 MPZL1 KRAS AIMP1 PDE12 WDR1 LSM14A EML4 TUBA1C MISP EIF3E RPL31 CALCOCO2 LARS1 MAP1S CSTB NAT10 ZCCHC17 FGR USP14 CD151 HSPA4L SHTN1 VPS13C PYGB PEF1 NCLN NONO CD9 RARS1 TPP2 ARFIP1 AMPD2 SKP1 GSR CBL SERPINB5 XPO5 FASN DDX23 GPC1 TYMS ROCK1 EEPD1 GNA13 GEMIN4 ITGAV NTSR1 DDX46 LMAN2L DDX54 CTSB CHORDC1 MAN1B1 FLII CSK PDLIM4 ATP6V1A PTPRA SCFD1 ACO1 BPNT1 SLC35B2 PYCR3 HNRNPL SRGAP2 UMPS MCM7 PGRMC2 RBM14 ATP5PB RALA UBE2M RUFY1 EXOC5 SNX9 MRPS16 VAPA RPL24 CCT3 HDHD5 PDLIM5 ARHGEF2 SNX2 RPS17 CSNK1G3 ABCC1 PSMD8 KPNB1 RAB3D LMAN1 NMD3 AIFM1 PCCB HSP90B1 RAB8B SERPINB6 GPHN VIPAS39 CSNK2B MRPL44 TJP1 HSPH1 MMS19 SDC4 PHGDH PDIA5 PTGES3 EPS8 DDOST GBF1 TSG101 SCPEP1 NAP1L1 RAB21 EIF3I NRBP1 RNH1 SEC23IP CAPNS1 RAB38 BAIAP2 SCAF11 PSMD6 DISC1 MRPL3 ZDHHC13 TRA2B RBMX SDCBP SRPK1 GNAI2 EXOC8 APEH PRKAR1A RAP2C DOCK7 SLC16A1 CYFIP1 ROCK2 ITPRID2 GPRC5A HYOU1 PSMD9 PAK2 DDX6 ACTN4 ARL6IP4 EEF1G ACO2 PBXIP1 MCM3 ACTA1 FSCN1 ZFR TRIP6 TGM2 AP3M1 EZR EPHX1 PABPC1 SEC24C DCTPP1 DNAAF5 CAPZB TMEM63B HNRNPA0 FDPS PLCG2 BUB3 CYP4F11 USP33 UBE2D2 DAGLB RPL38 DCTN2 SSRP1 RPL37 NAA15 EIF3L COX4I1 GNB2 PIK3C3 XRCC5 MRPL15 CAV2 SCAMP3 NUP160 NMT1 VPS28 RCN1 RTCB ERGIC2 GABARAPL2 RANBP1 PRPF38A TMEM43 YARS1 MRPS18A DHX9 SPRR1B GEMIN5 TRA2A WARS1 VPS18 APOB RAB1B DDX24 RAP1A HM13 NDUFA10 CDC42BPB EIF3H SLC25A11 PEX11B PTPN23 RHEB COPS2 PPP2R5D NHS SLC20A1 DERA YWHAH MCMBP VSNL1 THEM6 DDR1 CTCF POF1B LRBA RABGAP1 STAT3 TUBG2 PDHB NIBAN1 ATP11A CDC37 BLVRB GDI2 ACSL5 GAR1 SLC4A7 SPCS2 SEC31A HCCS MYDGF TSPO LARP1 ERGIC1 PSMB2 TBC1D2 LARP4 RAC3 UNC45A CNOT1 RAP1B SLC12A4 PARP4 RTRAF MSH2 TELO2 ISOC2 CALU PRKACA USP15 HSD17B4 SUMO2 IPO7 SCARB1 PGRMC1 GNL3 HNRNPUL2 EPB41 ASPH S100A4 SLC25A13 CUL3 PLK1 TMEM33 SERPINB1 NT5DC1 S100A10 UBA6 GSTK1 TOR1AIP2 TMPO GPS1 ERO1A TCF25 KCTD3 RAD23A AFG3L2 STT3B TRIM47 RO60 KEAP1 ARL8B DSTN TSLIG3A AP3D1 EHD1 HK2 TXNDC5 SCRIB AIFM2 PRKCZ GNAQ PPM1G ATP1A1 STT3A MYO1B LGALS8 COPG1 FARP2 NSFL1C TUBB3 ACP1 RPS13 PLS3 EHHADH FKBP15 PDXDC1 CAPRIN1 CORO1C GLRX3 CD2AP RAB10 NAA50 UPF2 CTNNB1 PSMD3 TMEM87A KLC2 RPS19 EIF3C NPRL2 MACF1 PGK1 DCXR KPNA3 RPS10 UQCR10 SFPQ PSME1 PDCD6IP THOP1 DDB1 ABCF1 MTMR4 LRRC1 CTDSPL PA2G4 DARS1 CAMK2D PITPNA CLCN3 DNAJC2 STK16 DHX15 PAPSS1 ZC3H4 MCM5 SRI EBNA1BP2 LDHB GDF15 DCK OPTN LRRFIP1 BAG2 TES PLCD3 KPNA6 FEN1 STIP1 MPRIP OPA1 PSMA2 APP RDX PLAA MAT2B TMEM165 RAB2A RFTN1 PFDN4 SERPINB3 TCOF1 NUDC TNIK PSMD13 ABCF2 NQO1 TTLL12 HMOX2 DBN1 LUC7L2 DCTN4 TNPO2 RPS29 DNAJC3 SLC39A10 FAM91A1 ARHGAP18 CLINT1 NSF DDX1 STX7 KANK2 BRAT1 CNP PES1 EIF4A3 OGFR EDC3 SNRNP70 EDF1 UQCRC1 SH3BP4 STRAP HADHA PKM CYB5B XPNPEP1 TRAF6 ETF1 AP2S1 APRT CTTN B3GALT6 RAB1A SERBP1 PDCD5 MAPK9 EFHD2 AAAS HLA-C BAIAP2L1 EIF2S1 GPX8 SH2D4A RAB25 ATP1B1 KRT18 PRMT5 RPS18 UBE3C CFL1 SRSF6 ENDOD1 RHOBTB3 USP8 SLC30A7 CISD2 CCPG1 ACAT1 SEPTIN7 MYG1 PFKP SLC38A5 PRDX2 FAM120A CCT7 NT5E EIF4E2 EIF3K PYGL HPRT1 SMYD3 EHBP1L1 ASNS EPB41L1 ARHGEF7 VPS4A CD63 PSMB6 GAN VPS16 SCAMP1 PSMD2 PLIN3 TRIP12 A2M EGFR GFPT1 PLD3 SORL1 GART SLC25A24 GCLM TARS1 SLC12A7 PCM1 DPM1 ELAVL1 HPCAL1 RAB7A SEC22B PDCD6 RPTOR PRRC2C SLC7A11 EIF3F RPL29 UGDH GFUS USP7 MYO6 KIFBP COPA NOCT SPART CCT8 ATP5F1C LIMA1 XRCC6 SYNGR2 ITM2C ACOT11 SNX1 CLCN7 XRN2 PTPN11 ITGA6 RGPD3 ACTR1A WWP1 RPS20 PRKACB ACSL3 LYPLA2 DPYSL2 UQCRQ PTK7 GTSF1 CTNND1 ABCE1 KIF5B DCTN1 RHOF CARS1 CANX PRRC2A CCND1 VPS4B HAT1 HARS1 DIS3 TALDO1 TRAF3 PSMA3 GPRIN1 DDX3X TJP2 DNAJC13 PRDX3 TUBB ATP2C1 INSR ILK MTAP TRIM32 AKAP11 GAPVD1 UBA5 BASP1 COG5 LLGL1 ATL2 PKP3 GTF2I WDR82 TPT1 MARVELD3 EIF3D VBP1 MRPS14 SLC25A10 POMK DDX18 PSMC5 TMEM59 ECPAS CDK16 LASP1 RUVBL1 PFKM CCT4 TRIM65 NLRP2 USP9X PEBP1 DNAJA2 MSN FUBP1 RPS6KA1 TBL2 RECQL CCT5 PGP GSTP1 IRS2 SEC61A1 CTU1 TAF15 PI4K2A TNFRSF10B BZW1 BKGD ELP1 RNMT SLC25A22 RAN PRKAA1 SUB1 HADHB NT5C2 EHD4 DDX19A MTHFD1L FGFR4 RAB13 TFG MFF MRPL16 TXNRD1 IST1 GABARAPL1 HSPA4 SMS FKBP5 RNPS1 PGD LDLR NCEH1 STOM NHLRC2 PSME2 RBM25 ANLN DAD1 RP9 ACTR3 FERMT1 RTN4 PITPNB PLD2 ADSS2 SPRR2B HUWE1 MELTF NME1 UBE3A DCUN1D3 VCL CHPF FLNA CHM NUDT5 NCKAP1 PHLDA2 RELA STEAP2 RAB18 GNA11 PPP2R1A APMAP EPB41L5 SLC30A1 EPS8L2 MYH9 GIPC1 VDAC1 EEF2 PEDS1-UBE2V1 NEDD4L RAB35 ACVR1 BLMH TRIM72 RAB6A SPTLC2 PAPSS2 CSNK1A1 PLCB3 ATP5MG KRT5 RPS7 NOB1 DERL1 EIF6 CAPN6 OLA1 HERC1 CDC50A WDR48 ATP13A1 ALYREF PRKCD PTPRF ZDHHC5 TLN1 RELB ACACA SLC5A6 SCD CDC42 LONP1 TMED10 MAGEB1 NUP155 CIAPIN1 MBOAT7 OXSR1 CLIC1 SLC25A1 STXBP2 USP10 SLC2A1 DNMT1 NCAPD2 CLTC UAP1 RHOA RPL36 CLPTM1 GTF3C3 SPTLC1 GSTO1 DCBLD2 DLG1 CNNM3 PRKCI OSMR ARHGDIA CHD4 ARL1 PSMC6 IPO4 SEPTIN10 SRC HMGN2 RAB43 CYB5R3 UQCRC2 PSMD1 CLTA PLOD1 METAP2 BAG6 CS COPB1 AP3B1 RAP1GDS1 OAS3 CAD GCN1 N4BP1 GSK3B EIF2S2 MRPS22 PRKAR1B PCCA SCAMP4 G3BP1 DIAPH1 SRSF3 TTC1 TCP1 COX17 AZGP1 ACSL4 ISG15 CCN1 SLC25A6 S100A14 IDH1 PPFIA1 RRAS2 SRPRB VARS1 TBC1D17 DDX5 RCC2 DYNLL1 SERPINH1 SBDS UCHL5 RAB3GAP2 TBCD ABHD10 GLG1 BMPR1A HNRNPUL1 DPYSL3 TMED9 IDH3A TRAF2 CAPN2 PSMC1 P4HA2 RAB11B FAT1 NCAPH TEX264 ESYT2 SLC7A1 MTMR3 GAA TXLNG PDE8A RAB14 TOMM34 KDELR1 S100A11 EWSR1 KIF11 ISYNA1 KYAT3 SFXN1 DHX32 GNL1 EPCAM ATP1B3 PRMT3 PCBP1 STXBP3 ALDH1A3 PATJ PPA1 MAP1B CMBL TWF1 ERBIN RPLP0 LGALS1 AARS1 NDRG1 ULK1 RAP2B EDC4 HP1BP3 EBP EIF4H REEP4 PRDX4 DYNC1H1 ATP6V1C1 CDK1 S100A7 MAP2K2 PSMA5 GALE BIRC6 AP1G1 ARCN1 NUMA1 PABPC4 PSMA4 SNRPN SLC6A6 DNM1L CAST PPP3R1 PSMD14 TTI1 YWHAB RPIA HID1 PIP5K1A CTSZ PPIB AIMP2 JAK1 DYNC1LI1 MID1 NARS1 DNAJC7 PDIA4 MLEC PFKL PRDX5 TIMM44 NAPRT SMG1 AGPS LSS PALD1 GNPDA1 ACOT7 ATIC PPP1R13L NACA DLAT VAMP7 ATP2A2 PRPSAP1 SNX6 ATP2B1 TNFAIP2 OSBPL8 EIF4A2 FARP1 HSPD1 HSPA12A IPO9 SMC4 LANCL2 MAGI1 UQCRFS1 PLPP2 YWHAQ OSBP TCAF1 TBC1D9B TBC1D24 ACTN1 YWHAE DDX17 GAK TNPO3 SLAIN1 TMX1 OAT KIDINS220 FTL RETSAT G3BP2 MALT1 TRIOBP ELP3 NSUN2 EIF5 SNAP23 PDIA6 SPTAN1 ADAM10 EEF1D RSL1D1 CASK CRKL TBK1 RAC1 WDR6 CIAO1 P4HB COG4 ATL3 PIP4K2A EGFL7 AP1B1 NAGK FH ABCC4 MDH1 CALR ESYT1 PSMB7 NFKB1 ILF3 ACTR2 DDB2 GPAA1 HNRNPA1 EIF4G1 CUL2 TSR1 B2M RAB8A PSMD11 VTA1 CSNK1E XPO1 GOLGB1 LMAN2 HNRNPK TOP1 XPO7 LETMD1 FBL ATP5F1B RNPEP MYO1C TUBB4A CSNK1G2 CCDC6 PPP1R12A GLO1 GRB2 RPS27L FAU TTC7B SRP68 NEK9 SFN CALM2 CAPZA1 RPS25 CD44 PTGS2 SLC38A2 GBE1 FDFT1 MRPS5 TBCB ST13 PYCR1 ATXN2L HGS TARDBP MAN1A1 ARHGAP29 BOLA2 DNM2 SNX17 MRPS2 SNTB2 TUFM DSG2 OGT RIN1 PCMT1 GET3 KARS1 HACD3 RNF31 MAPK1 USP5 NPEPPS NAA10 MAT2A RPS15 DHCR7 CTNNAL1 BRIX1 ADAM15 ERBB2 EIF2A TRIM28 PLEC TPM3 DOCK5 MTHFD1 TECR PPID NUDCD1 MCM4 SRM S100A6 AKAP12 CYP51A1 CSNK1G1 SPATA7 TUBB2A PAICS STK11IP GNAI3 RFC5 ARPC4 LRCH3 PRKD2 FXR1 CAB39 BAG3 APOBEC3F RAB12 IKBKB EFR3A SNX27 HMGB2 DDX20 NHERF2 MAP4K4 CSNK2A1 CHUK HNRNPF SPRY4 EEF1A2 PAIP1 LPP SORD TAX1BP1 RAB9A ADSL MTDH BLVRA NBR1 HNRNPC COPE MLKL EPB41L2 CCNYL1 CUL1 PIGT PSMD5 MAP2K3 PTPN1 UBE2N AGPAT5 ARHGAP1 KHDRBS1 RPL12 MCM6 CACYBP CALD1 ADH5 SUMF2 SLC29A1 VPS35 NPC1 ERMP1 GNAI1 NUDT21 SLC20A2 PPP6C MTHFD2 ZYX PPP2R5E PDP1 GGCT SLC3A2 SLC16A3 ATG7 ATXN10 ERRFI1 UBA1 MFN2 LAP3 BCLAF1 STK39 LRPPRC PURA PODXL CNN2 ARFIP2 PSAT1 ZNF185 EIF5B KLC1 NDUFA9 PIP4P1 SEPTIN11 RFC2 H1-10 TPI1 DHX30 ATAD3A RAB5C TNFAIP3 YBX1 IKBKG ITGB4 TNIP1 RFC4 UBR4 SEC23B AFDN SPINT1 RUVBL2 GNAS PPFIBP1 CPD NSUN5 FARSB RDH11 KCTD14 EPRS1 SAR1A UGP2 CTSD TPD52L2 GTPBP4 SMC2 RAB3B PRDX6 PCBP2 CARM1 PSMC3 DHX29 HMGA1 TM9SF2 AHSA1 ARPC3 EIF3A DNAJB1 HSPA5 SNRPD1 TUBB6 MAP1LC3B NRDC RRAGD PSMA1 RRBP1 DBNL MTOR TRIM25 ZNF579 ARHGEF1 HERC2 UPF1 NCAPG ASS1 TBC1D10B RB1CC1 CALCOCO1 SRPRA CSNK2A2 USO1 TAP2 CDK5 CDK4 MAP4 SAFB MVP TAGLN2 TSN RHOG SQSTM1 MARCKSL1 HBB GLB1 SYNCRIP PDXK CCDC50 CAND1 SLC38A1 PSMC4 FDXR MATR3 THRAP3 FKBP4 TOR4A DDX39A ATP6AP2 FUS LSR SPTBN1 ARIH1 CCT6A SLC25A3 TSLIG3B PDLIM7 PREP M6PR KPNA2 GRTP1 ANKFY1 C1orf35 HNRNPU BCAP31 YBX3 VPS26A PI4KA MAPRE1 PPP1R18 SLC39A7 YES1 TACC1 APOBEC3B DLST MGST1 CERK CCNY SUPT16H UGCG CSE1L OCIAD1 YWHAG CCZ1B DNAJC10 COLGALT1 SLC25A5 PC CDSN ARF1 SEC23A RRM1 PRKDC NFKB2 AHCYL1 FXR2 ABCF3 GABARAP AGL MRPL47 RANGAP1 GLUD1 HLA-F TRAF7 OGA HNRNPH1 MDH2 NOSIP IGF2BP2 RPL10 CYC1 PELO EPHA2 VANGL1 PSMD10 HMGB1 ALDH18A1 PRPS1 TRIP10 AXL NOTCH1 PDAP1 APIP ACOX1 PRPF19 FAM171A2 IPO5 ESD CCT2 TBC1D4 MET PDHA1 ARF4 RCC1 GIT1 LYN PPP6R3 SRSF1 ECE1 HNRNPD G6PD PAFAH1B1 CPT1A PSMC2 RRM2 ATP2B4 ABCC2 THOC2 EIF2AK2 AHNAK2 DKC1 SRRM1 PFN2 FAM133B PGAM5 TNFRSF10A NCOA4 PSMG2 RPS5 LBR CORO1B CUL4B RPN2 LPCAT1 UTRN CEP55 NUB1 CTPS1 PLXNB2 IMMT SRRT AP2A1 DEK PSMD12 LRRC59 GLUL EIF3B RIGI CDC27 GANAB ADIRF MCCC1 PALLD IARS1 RAB6B MPP7 NUCLEOLIN FTH1 TMEM161A CTNNA1 TWF2 ANXA6 RAD23B KIAA1671 SLC35F2 MARK2 TBCE SEC24A IFNGR1 PKP2 HLA-B HNRNPAB SURF4 OTUB1 MRPL24 PIGK SRSF2 PGAM1 SERPINB9 SHMT1 USP19 MYO1D PNPLA2 VPS29 CUL5 RDH13 PIK3R4 LDAF1 RPN1 ERGIC3 HDLBP GNPAT NIPSNAP1 PRKCA ATP6V0A1 HEXIM1 BECN1 NOP56 IDE TRAP1 SNRPD3 PPAT SPCS3 RPL30 CKAP5 RASA3 STAT1 CKB FAS SEPTIN9 ALDOC PPP1CB LYAR RPS12 HCFC1 SNX18 CYFIP2 METAP1 SRSF7 SLC12A2 NSDHL SPINT2 TLCD1 S100A16 SEC11A PRPS2 ARF5 PPME1 NHSL3 PPP1CA SAMHD1 KHSRP AIP ATG9A RAB5A EIF4G2 ARF6 TRIP13 TMEM97 HNRNPM DOCK9 LLGL2 RRAGB PLCD1 NAMPT UGGT1 NHP2 TBC1D15 MAGT1 RPSA HNRNPA3 GNB1 HNRNPR INF2 GDA CLUH SMARCA5 HECTD1 IQGAP1 TGFBR1 ANKS1A PRMT1 MAP7D1 SRP72 UBQLN1 FBXO2 PARP1 RHBDF2 SLTM KDF1 TM9SF3 CNN3 LAMTOR1 RPL26L1 GPC4 PBK MAP2K1 ELOVL5 SUGT1 ESPN PRKAG1 ACLY UBR2 PPP5C HSD17B11 YTHDF2 SPAG9 ZC3HAV1 AP2B1 ILF2 TCERG1 RAB3A EIF2S3 GSPT1 TPP1 UBE2O VASP FN3KRP ANO1 HIP1R MRPL43 MYADM RAB3GAP1 PTBP1 VCPIP1 ACOT8 RIPK2 PPP2R2A EIF3G GFPT2 CLIC4 ASMTL ITCH DNMBP TNPO1 MYL6 CAP1 BCL2L12 PDIA3 POLR2B TUBB4B TK1 VAT1 DHCR24 MT-ND4 TBC1D10A RAC2 BZW2 LRRC47 HLA-A TXNL1 NOP10 ADO GDI1 GNE SLC7A5 GPI PIP4K2C IGF2R PMM2 RRAS PTPN12 SLC1A5 MCM2 ADAM9 CSDE1 GOT1 COG3 CHPF2 PGLS AP2M1 HDAC1 HSPA9 SND1 PRPF40A DDX21 MARCKS YTHDF3 CKAP4 STUB1 EIF5A COPS4 PACSIN2 EIF4B GMPS GYS1 OSBPL3 TAOK1 HNRNPLL MAGEB2 HSPA1B DNAJC5 LDHA PSMD7 NUP93 NCKIPSD TRIM21

Column: 41467_2025_60857_MOESM4_ESM.xlsx-p62_cargo-Ensembl_gene_ids
Genes (1289): DYNC1LI1 PSMA4 NFKB2 PES1 CD44 GPAA1 RAB3A SRSF3 DERL1 KIF11 RAB3B N4BP1 PEBP1 HM13 VAT1 KLC2 SCD LPP G6PD EPHX1 RAD23B PLPP2 EIF2S1 EWSR1 CDK4 GLRX3 EIF3D UBE3C DNAJC7 NQO1 RAP1A KANK2 LGALS8 CCND1 SPCS3 USP10 CERK DNAJC13 MTOR BLVRB S100A6 ITGAV EIF3G MRPS22 SORD MAP2K1 PFKM FUBP1 NOCT MCM3 RDX PFN2 UGGT1 MRPS14 TRIP10 SLC25A24 PIP4K2C GNB2 EIF2S2 TAX1BP1 RHOF ENDOD1 MAGI1 RFC2 CUL4B EHBP1L1 ANKS1A DDB2 HNRNPA0 AXL USP14 HSPA5 LGALS1 ABCC4 PGRMC1 TBC1D15 HSPA9 RHEB NT5C2 HSPA4 PRKACB USP7 NUDC CMBL RBM25 LORICRIN PPAT AGPAT5 DIAPH1 RARS1 RFTN1 SNRPD1 CASK TTI1 SLC6A6 WDR48 DERA CIAPIN1 METAP1 IDH3A CCT5 VIPAS39 PAIP1 FTL FAM171A2 SLC3A2 FASN SMC4 SLC39A10 DNM1L PSMD11 SDC4 PGRMC2 PEF1 CYC1 THOP1 KPNA2 RAB10 STX7 MAN1A1 ABCF3 EEPD1 CAST RAB35 LSS PYCR1 GOLGB1 FAT1 EHD1 EEF1A2 RRM1 YBX1 LDHA RPN2 ACSL4 CD151 MALT1 PPME1 PFKL SLC38A2 FAM91A1 ATP1A1 CTNNAL1 RAB3GAP1 PRKAR1B DCTN2 CCT7 RPL31 VTA1 CAMK2D TBL2 TMEM63B CPD PAPSS1 RTN4 NSFL1C SERPINB1 SRP72 ADAM15 EIF3E OTUB1 RFC4 PRPS2 NUB1 KHDRBS1 DDX5 SRRM1 PSMC5 GMPS RPSA TMX1 UBR2 UBE2N MCM2 MAP1B ATP6AP2 NCAPD2 AHNAK2 NHS NSDHL LRRC1 ASS1 GSTK1 LARP4 PI4KA DHCR24 IKBKB SHMT1 PELO KRAS UGDH ITGB4 NAGK EBP MAGT1 RSL1D1 RAC2 RAP2C MAGEB2 NACA PDLIM4 VPS29 REEP4 DCTPP1 GNA13 THEM6 PREP FKBP15 ZYX STRAP PSMD6 PSME2 G3BP2 CNP CTSZ COPS2 RAB5A MCMBP KRT18 RAB12 PDP1 CD9 RPL24 RAN BASP1 SBDS PRMT3 WDR82 PALS2 FGR USP19 ITGA6 MARCKSL1 CIAO1 TXNL1 RPL30 SNX9 CTCF EIF4H PSMA5 UTRN FARP1 SLTM GABARAPL1 TNPO3 ACVR1 VPS16 RAB13 PLCB3 EIF2AK2 LYPLA2 RAB7A DBN1 EIF3B B3GALT6 SFPQ GTPBP4 CDC27 NCKIPSD SPATA7 CARM1 IARS1 BAIAP2L1 ELP3 SRSF6 RANGAP1 MYO1D SLC1A5 RAC1 PDCD6 COG4 AHSA1 RPS19 ELOVL5 TBCB HADHA ITM2C RPL29 ARHGEF2 OGA HSD17B4 GABARAPL2 BAG2 ACOT11 TPP2 GNAQ CDC50A DHX9 TEX264 DDB1 CHUK NEK9 UBA6 GANAB XRCC5 DNMBP AIFM1 SLC20A2 STT3B PFKP STIP1 NUP155 NSUN2 EDC4 TXLNG SLAIN1 TNIK SSRP1 BPNT1 TRAF2 YTHDF3 RAB6B ARF4 FKBP4 CUL3 TM9SF3 HLA-F PDCD6IP BKGD DCBLD2 TTC1 AIMP1 SLC20A1 ALDH18A1 PBK RPTOR GBE1 PRDX3 ABHD10 TYMS RPN1 BRAT1 SUPT16H PSMB2 NCOA4 FARP2 RPL37 NARS1 MAP7D1 UBA5 DEK MVP IFNGR1 EIF3H TK1 YWHAH GNAI1 RPLP0 DHCR7 PSMD13 UQCR10 EIF3K EPB41L5 GNE PPP6C GAA HSPH1 PLK1 PRDX6 DDX6 CCT4 MTMR3 AP1G1 BCAP31 ACLY ERBIN SLC35F2 FDXR MFF TNFAIP3 CSTB HMGB2 TMEM33 XRN2 CD2AP ATG7 ZNF185 CUL5 EML4 RAD23A SERPINB9 CHORDC1 PLCD3 PRRC2C VPS18 GIPC1 RAB25 TRIM72 PLD3 PALD1 ROCK2 TPM3 TCERG1 TTLL12 INF2 FAS ARHGDIA NCKAP1 NTSR1 THRAP3 RHOBTB3 PARP4 S100A11 OSBPL3 EIF5 RCN1 PSMC6 PSMD2 WARS1 NT5DC1 CAPZA1 RTCB GDA HERC1 CALD1 HIP1R FUS SUB1 PGP ERGIC1 HCCS PSMD14 SRPRA UMPS GNPDA1 WDR6 ARHGEF1 UNC45A HNRNPR MCM5 DOCK9 TRA2B DPM1 RB1CC1 ACO2 PRKDC TRIOBP SNX27 CS DDX46 CTU1 NRDC PRDX4 YTHDF2 AP2S1 SPTLC1 SORL1 ATP13A1 ALYREF SCRIB TFG GPX8 STXBP2 MTDH ACOT8 PTPRA CEP55 NCAPH HSPA4L RO60 ERRFI1 DNAJC5 ILK GPC1 USP8 ADO PURA TNFRSF10B S100A14 ABCE1 VCPIP1 DYNC1H1 PAFAH1B1 VCL ARF6 EIF4B BZW2 RPS7 NUMA1 KARS1 NHLRC2 NCAPG HUWE1 ATL3 UBE3A LMAN1 NUCLEOLIN SND1 CHPF TXNRD1 DLAT CALCOCO2 FKBP5 SPCS2 SNX6 USP15 TPT1 FXR1 LMAN2L FDFT1 UBA1 ARHGAP18 STXBP3 EIF4G2 PYGL SRRT NUP160 RP9 SERPINB5 NPRL2 MCM7 SRM LRCH3 KCTD14 CISD2 MYADM RAC3 IDH1 ARL8B SEPTIN9 DDX20 ZNF579 NRBP1 SLC7A11 PGLS DNAJA2 TNPO1 AKAP11 PPP1R13L MID1 MFN2 PSMA3 TMEM87A PRDX2 CYFIP2 APEH GARS1 ARIH1 ATXN2L PDIA3 PIGT PDIA4 RPS13 AIFM2 SLC29A1 TLCD1 ANLN ACTR2 TBC1D2 COG3 PAICS DIS3 DDX23 RRAS2 HNRNPM NAA50 GTSF1 XRCC6 STK11IP RHBDF2 COPB1 RPS29 GSTP1 RIN1 PKP3 OXSR1 MMS19 ACOT7 TMEM59 MRPL3 RPS27L A2M HMGA1 KYAT3 DSG2 ZFR NOB1 CHPF2 DSTN CALR ACTN4 ACAT1 ISYNA1 APMAP CALCOCO1 BIRC6 ATP6V0A1 M6PR UBE2O GYS1 STUB1 FXR2 TRAF6 GDI2 ZDHHC5 GLUL NOTCH1 TRA2A TRAF3 AFG3L2 PRKAG1 EIF3A CTPS1 SRPRB IGF2R PSMC2 EBNA1BP2 NAMPT EDC3 GNA11 PIK3R4 NCEH1 PLIN3 PGD RPL36 PSMD7 MSH2 CSE1L HERC2 PLEC TSPO TTC7B GPRIN1 ERGIC3 FEN1 DNMT1 IMMT PDCD5 AAAS CKAP4 SEPTIN10 SQSTM1 PIP4K2A CCPG1 ERGIC2 TNPO2 PCCA POLR2B MYO1B MYO6 DCUN1D3 TSR1 PLCD1 MARS1 BRIX1 CKAP5 CCT8 DCK SNX17 TGFBR1 GRTP1 HNRNPK TELO2 S100A16 ACOX1 ADAM10 HEXIM1 RUVBL2 OPTN KIDINS220 DHX32 MLKL LDAF1 FTH1 AP3M1 CPT1A MTHFD2 SARS1 YARS1 RNMT NHSL3 RETSAT PIP4P1 RIGI ATP1B1 PTGES3 PDLIM7 RHOG IKBKG PITPNB ADH5 GLB1 RPS15 BLMH SPTAN1 ATAD3A STEAP2 AP3D1 NUDCD1 LARS1 SLC25A3 GTF3C3 KDELR1 MAP1S TMEM97 TNIP1 PRMT5 PRPF40A DCTN4 TUBB4B PCMT1 STK16 PDAP1 PDE8A UQCRC1 PARP1 RAP1GDS1 MDH2 SEC11A QARS1 PLAA TRIM4 NAT10 NT5E TECR CCT3 NIBAN1 DHX29 NMD3 PKP2 GPRC5A PPP6R3 EHD4 TBCD SCAMP1 SAMHD1 ILF2 ETF1 USP33 POMK GCLM GET3 STT3A AGPS DDX17 CDK1 PACSIN2 ERMP1 ANO1 MLEC CLTA SNRPD3 TOR1AIP2 COX4I1 PSMG2 CACYBP COPG1 P4HA2 NAP1L1 LONP1 RPL10 PPA1 DOCK5 SLC38A5 COLGALT1 MARCKS LDLR COPE INSR TCP1 CORO1B RAB8A MCM4 NPC1 RECQL PDLIM5 CLINT1 CARS1 PSMD1 STAT1 OSMR EGFL7 TRIM65 RAB18 SFXN1 MTMR4 CCDC6 TRAP1 SEC22B SRP68 CCNY PALLD ACO1 PHGDH TRIM47 MRPL16 FLII TXNDC5 RPS26 ARL6IP4 EPB41 CALU MRPS5 CTNND1 TRIP6 PFDN4 EDF1 ASMTL SLC25A6 SEC23IP PRKCD PCM1 VBP1 TRIM21 WDR1 MPRIP TBC1D10B GAN RPS5 TSLIG3A SEC24A KPNB1 APP TPI1 NMT1 PIK3C3 UGCG LRRC47 TMPO ATP2C1 CDC37 PCBP1 SLC7A1 EPS8 TMEM161A PRKCZ NUP93 MRPS18A DNAJB1 UBE2M PPID SERPINH1 TRIP12 UQCRFS1 SEPTIN2 VASP RPL22L1 TSLIG3B FH TALDO1 WWP1 HDLBP MTHFD1L EHHADH RAB8B RANBP1 HNRNPD ATIC LPCAT1 AMPD2 DNAJC10 GSR TMED9 MGST1 PTPN23 UGP2 RAP2B SPRY4 SLC25A1 RAB14 ALDOC PEX11B ROCK1 GFPT2 SNAP23 SLC38A1 RTRAF PIGK CRKL ZC3H4 FSCN1 ESD ACTR1A ATG9A PSMC3 PDIA6 SPTLC2 TCF25 ARFIP2 ISOC2 CTTN PGAM5 PODXL ABCF2 AFDN ACP1 LSR HNRNPUL1 EEF1G CAPN2 DDX54 ZDHHC13 METAP2 TCOF1 PTPN12 GSK3B POF1B SNX2 UQCRQ ESYT1 OLA1 AP1B1 IRS2 CSK PSMD5 PYCR3 VDAC1 TJP2 MSN TRAF7 EPB41L1 SCPEP1 IPO9 SLC30A7 USP5 TARS1 TCAF1 SEC23A HECTD1 PSMB7 SRI CSDE1 ARHGAP29 APIP IST1 HPRT1 VAMP7 ASPH ASNS EXOC8 NFKB1 HAT1 NPEPPS SHTN1 LMAN2 DCXR ZCCHC17 NOSIP EPS8L2 SCAMP4 ECE1 DBNL BLVRA RAB3GAP2 H1-10 CHD4 GFPT1 SDCBP SNX1 IQGAP1 AGL HGS PATJ ATP5F1B LAMTOR1 SPART AZGP1 EIF3L YWHAG SLC2A1 BCL2L12 PPIB CTSB PSMD8 NIPSNAP1 MPP7 GALE STAT3 TRIM32 SPINT1 ATXN10 IPO7 FLNA HNRNPLL THOC2 NCLN PRPF19 ADSS2 BAIAP2 KHSRP GEMIN5 PLCG2 APOB NONO RPL38 GSTO1 ATP1B3 SCAF11 NHP2 TUBB6 MPZL1 SLC4A7 PDXK PRKAA1 BZW1 PDIA5 HNRNPF DARS1 HSP90B1 ITPRID2 LLGL1 PPP5C KDF1 RAP1B VPS28 PRPF38A MRPL15 PPM1G PRKAR1A COPS4 NOP10 RPS12 COX17 LLGL2 LANCL2 TNFAIP2 GLG1 CTNNB1 FBXO2 TOMM34 SYNCRIP SYNGR2 DKC1 BCLAF1 SMS MTHFD1 XPO7 PDHB TOR4A DNAJC2 RAB3D SH2D4A SCARB1 TSN COPA ADSL COG5 TES OSBP S100A4 GBF1 AP2M1 PRKCI VPS35 AIMP2 RAB1B GCN1 CSNK1G2 DHX30 MARVELD3 CANX NBR1 RAB21 GABARAP LRRC59 EIF4E2 PSMC1 SH3BP4 PSMD3 TPD52L2 EIF4G1 EIF3I SUGT1 GPC4 DHX15 CCN1 ECPAS OGFR PC YWHAQ OGT CNN2 PPP1CB KEAP1 ISG15 UPF1 UPF2 BUB3 KRT5 LYAR ESPN MCM6 SCFD1 CUL2 HADHB PSMD10 MAT2B GNL3 RUVBL1 PSAT1 CAPRIN1 HSD17B11 APRT RNPEP CUL1 TIMM44 DNAAF5 FAU VANGL1 CYP51A1 EXOC5 EIF5B SNRNP70 TSG101 RPL12 GRB2 SERBP1 FARSB RNPS1 AKAP12 MYG1 ELP1 HP1BP3 ADAM9 MISP ARHGAP1 GLO1 GPHN TMED10 STOM HSPD1 HSPA12A MAN1B1 DNAJC3 GOT1 PRDX5 HNRNPAB ARFIP1 C1orf35 CLCN7 TM9SF2 CCDC50 NME1 MRPS16 BAG3 DDX1 NUDT5 PITPNA IDE HNRNPA3 TPP1 MCCC1 MAPRE1 SRSF7 RPS20 OAT GAR1 MRPL44 PCCB CCNYL1 SUMF2 CYB5B ESYT2 PSMB6 MRPL24 ARPC3 ATP5MG TRIM28 GDF15 PDE12 CNOT1 AIP PSMD12 SEC31A YWHAB ATP5PB RELA MET CYB5R3 GPS1 PLXNB2 OAS3 AARS1 MYDGF PTK7 GEMIN4 PAPSS2 VAPA ATP6V1A LIMA1 SLC25A11 DPYSL2 USO1 KIAA1671 PBXIP1 TUFM TNFRSF10A GAPVD1 NSUN5 SLC35B2 ARCN1 HACD3 TMEM43 TRIP13 CLIC4 GAK TMEM165 LETMD1 MAP2K2 UBR4 PKM RCC1 SLC16A3 FDPS CCT2 UQCRC2 NUDT21 PTPN1 ACSL3 SNX18 LAP3 CD63 HCFC1 MAP4 PSME1 RFC5 CSNK2A2 LBR NDRG1 DAGLB SLC12A7 GCLC ATP2B4 SMC2 MRPL43 SMG1 NOP56 KPNA3 TRIM25 GNPAT EPRS1 VPS13C MELTF ANKFY1 NHERF2 SERPINB3 NPTN TAGLN2 SKP1 ST13 MARK2 OPA1 TBC1D17 TBC1D9B MDH1 DAD1 ANXA6 ADIRF BMPR1A PLD2 XPO5 BECN1 EIF2A GNAI3 VPS26A EPCAM RELB EPB41L2 SLC5A6 CAV2 CAPN6 DDOST EIF6 DDX18 CAPZB KCTD3 SLC30A1 S100A10 HDHD5 PLOD1 XPO1 CLPTM1 TWF1 MRPS2 FN3KRP UCHL5 ELAVL1 ATP5F1C HID1 OCIAD1 KIFBP DLST GDI1 SEC24C FERMT1 PTPN11 ARL1 P4HB RPIA

Column: 41467_2025_60857_MOESM4_ESM.xlsx-lumen_p62_proxitome_trisomy13-HGNC_gene_names_proxitome
Genes (1442): TBK1 PRKAA1 NOP56 CAND1 PRDX2 RAB25 PCM1 NT5E RAB8B PLOD1 PSMD5 CD9 GABARAP UBR2 ANO1 AXL ACVR1 MAPRE1 TRIP10 PELO SKP1 KRAS COG4 RAP1A RPS17 PDCD6IP PRKCI GPC4 CACYBP TUFM PEF1 EIF3B PRKD2 SPTLC1 SLC7A11 VARS1 XRCC6 NUDCD1 IMMT PSME2 NAMPT HLA-C COPS2 HDLBP PDIA5 SFN PAIP1 NAA15 CRKL COPG1 CKAP5 SRRT CUL4B DDX46 CAP1 GYS1 GPI PRMT3 GDI1 CBL ARPC3 USP9X DEK YBX1 AIMP2 VPS18 DDR1 ATP6V1C1 SURF4 SHTN1 CHUK MAPK1 ARHGEF7 PSMD14 RPL31 CCT7 NDUFA10 PPP3R1 CKAP4 KEAP1 GPRC5A LYAR CSNK1G2 SLC30A1 CDC37 PSMB6 TGFBR1 PLIN3 FARP2 SNRPD3 NOSIP TRIM4 TCAF1 BZW2 SRP72 GAR1 PSMD11 GBF1 ISG15 AFG3L2 MRPS22 RAB18 IGF2R PRRC2C SUB1 NCKAP1 HP1BP3 TM9SF2 RAB8A STK39 AIP SPINT2 DNAJC7 ILK CAST PSMD1 HSD17B11 TMEM165 FTH1 SLC30A7 ATP5F1B PDIA4 PACSIN2 PAICS MYO6 ITGAV SLC12A7 TFG SLC6A6 ARHGDIA MET PLCD3 CCNY FAT1 BCAP31 RPS29 RAC3 PFDN4 TSG101 PODXL MACF1 BLVRB SRSF2 SLC25A5 TNPO3 MAP1S DDX1 HNRNPH1 ELAVL1 ATP1B1 MID1 TM9SF3 MCM7 PPP1R13L VCPIP1 MRPS14 ATP2A2 CMBL RRM2 TBCD SUMF2 NEK9 RBM25 TXNL1 RCC1 STRAP CHM IGF2BP2 UQCR10 BAG2 SLC5A6 YWHAE ATP5PB PSME1 PTGES3 CUL5 TRIM21 EIF3A SHMT1 CYFIP1 PIGK AIFM1 AGL SLC25A13 ROCK2 UQCRQ PTPN1 USP33 FSCN1 BMPR1A CAV2 TJP2 HNRNPK MARCKSL1 RSL1D1 TMEM97 LANCL2 ERBB2 CNN2 NCKIPSD LIMA1 ACAT1 CCT8 ATXN2L ATAD3A HSP90B1 USO1 YARS1 CD44 CUL2 PI4K2A GNL1 STUB1 TRIM72 RETSAT PTPN12 SLC25A11 PGLS CTPS1 G6PD NOP10 ACO2 NUP160 WDR1 CAPRIN1 PDIA3 FAM120A ABCE1 PLXNB2 TPT1 MSH2 PGRMC1 ARCN1 SAMHD1 EPB41L5 BAIAP2L1 EIF3H GNAS NCAPD2 GPHN RHOF DPYSL3 DSTN SMC2 DCTPP1 YWHAG TNFRSF10B SORL1 GSTK1 SAFB RPS5 UBE3C GFPT2 S100A4 ATP1A1 MYL6 MARCKS ACOX1 CEP55 RPL10 ZYX RPS25 SEC11A FEN1 RAC1 GOLGB1 OAS3 CNN3 CLCN3 DNAJC3 FBXO2 OSBPL8 RRAS2 WWP1 EIF4A3 PRPSAP1 SMG1 PHGDH TAF15 RNF31 MCM5 CERK EPHA2 FAM133B ARHGAP18 PCCA CDK5 PRMT5 HYOU1 CDC50A PATJ RPL26L1 PSMD2 PTPRF COPA BRIX1 SLC7A1 IFNGR1 SLC25A1 RAD23B OSBP RPL38 GNPDA1 ESPN HMGA1 PBXIP1 WDR6 TMEM87A XRCC5 OCIAD1 RP9 HMOX2 PURA PGD MCM3 PLD3 SCFD1 USP10 SLC38A5 NHLRC2 EDC4 RASA3 SPCS3 HNRNPU PRDX4 SPCS2 EHD4 PLK1 RFC2 TRA2A PPP5C NRDC KPNA3 DDX18 ITGB4 DNAJC5 FKBP15 RNMT CIAPIN1 CKB PYCR1 ACSL3 TRIM32 LRRFIP1 EXOC8 MCCC1 NPEPPS APMAP UNC45A DYNC1H1 LSS HSPA4L GART CHORDC1 PIP4P1 NFKB1 PPP2R1A APOBEC3F ADSS2 SCAF11 NCAPH LRRC1 GBE1 EHBP1L1 EIF3D PPIB DIS3 RPL22L1 PSMC2 CS RAB5C MSN PKP2 LGALS1 MYG1 ANLN PFKP LRCH3 ZNF185 MARK2 CLTA RB1CC1 SLAIN1 EIF3G PRDX3 PYGL PDXDC1 SLC1A5 HAT1 CASK RAB9A ISOC2 USP7 BIRC6 DDX20 SSRP1 TRIM25 TSLIG3B EIF3I OSBPL3 SH3BP4 PARP1 PIGT SCARB1 RAB2A MCM4 CCDC6 XPNPEP1 NUDT21 PSMD8 ACOT7 MTOR ARL1 PRPF40A RAP2C SLC39A10 CTDSPL HGS GIT1 TELO2 TRIP13 AP2S1 GOT1 IPO4 RAP2B FKBP5 PRKACB MARVELD3 CANX BKGD SERPINH1 PPA1 DERA XPO1 CORO1B PPAT PYCR3 CYP4F11 HNRNPM ARHGAP29 RPL30 DLST ARF5 GCN1 MATR3 GNB1 NQO1 GAN PHLDA2 B3GALT6 RANBP1 PEBP1 RAB12 STAT3 ATP5MG ITPRID2 TUBB LAMTOR1 EPS8L2 HNRNPD VDAC1 SPTLC2 SEPTIN9 COX17 HSPA5 PSMB7 RARS1 IKBKG FXR1 IDH1 EPS8 PSMD13 ACTR1A ITCH HNRNPA0 SNX1 EML4 EIF2S2 HIP1R VPS16 GRB2 CSDE1 UGP2 GPRIN1 TBL2 SLC25A6 FARP1 PSMD3 NUDC DOCK5 S100A6 EHHADH EIF3E PGAM1 NSDHL MCMBP RHEB PDE12 RTCB GSTO1 TUBB4B ACTN4 VBP1 MAP2K2 RUVBL1 ADH5 PTPN11 MYDGF FH PRPF38A B2M AP2M1 PDE8A RPIA FKBP4 SLC35B2 HSD17B4 BAG3 MTAP IARS1 THEM6 PITPNB PSAT1 NDUFA9 VPS29 PRPS1 MFN2 CCPG1 CISD2 GPAA1 PARP4 DAGLB SLC2A1 VPS13C MAGT1 EWSR1 SRRM1 DPM1 GLO1 PSMD7 GDA PGK1 INSR DCBLD2 ACTN1 VAMP7 GNA11 VAPA SQSTM1 PPP1R12A AP1B1 AP1G1 THRAP3 ITGA6 DDB2 XPO5 NHSL3 BCL2L12 LARS1 YWHAQ MTDH CPD ATL2 RDX APEH ATP13A1 RPS15 NAP1L1 GANAB YES1 UPF1 S100A10 CYFIP2 OGFR RPS27L PIK3R4 TRIM28 FAM91A1 TRIOBP ACTR2 PSMC4 HECTD1 ACP1 SNX18 EIF4B NT5C2 RAB3D HADHA PLCD1 ZDHHC5 SNX17 SLC25A3 ATP2B1 CCT6A GDF15 VPS4A NCLN PPP2R2A VAT1 RAB3GAP2 GDI2 KLC2 HSPA12A TMED10 MGST1 RDH13 PIK3C3 VPS35 IPO5 ATP6V1A LMAN2 YWHAB CLUH RPS20 CARM1 TJP1 DDX39A TBC1D9B TBCE DHX32 SPAG9 KPNA2 LONP1 HK2 SEPTIN7 PDP1 PSMC5 PSMA2 TOR4A RO60 ADAM9 NBR1 AP2B1 ACO1 GNPAT PALLD AHNAK2 RPS7 GLRX3 DHX29 HLA-B STXBP3 MRPS5 VTA1 CSTB MAGEB2 PSMA3 KCTD3 G3BP2 GAK HSPD1 KDELR1 METAP2 DDX17 RAB35 HNRNPL RAD23A DCTN2 SLC20A2 DDX6 GMPS ASNS PLAA HUWE1 IPO9 RAB3GAP1 VCL DBNL NAA50 HNRNPA3 LGALS8 RAP1B DDOST TRIM47 NAPRT PTK7 RPL12 ARHGEF2 SNX6 RIGI DLG1 GTPBP4 GAPVD1 CCT3 EEF1D IPO7 CIAO1 PDIA6 NHP2 SERBP1 PAFAH1B1 RFC5 SLC4A7 APRT TRAP1 AIFM2 TECR XRN2 SRSF6 CCT5 ACLY EBP EPHX1 LRBA RAN KHSRP PITPNA LAP3 M6PR SUPT16H FDFT1 S100A14 DHX15 RNPS1 FBL SCAMP4 ADAM15 TWF1 USP19 ABHD10 EIF2A SPTAN1 LPP LRPPRC CTNNAL1 RAB10 RPN2 SDCBP BAIAP2 RAB6B NSFL1C SRI GNL3 SPRY4 DLAT MRPS16 MRPL24 LETMD1 RRBP1 RHOG VPS28 ARIH1 CUL3 EIF3L HERC2 RFC4 P4HB RCC2 WDR48 CORO1C SERPINB6 MRPL43 DDX54 TTI1 PKP3 NOTCH1 IDH3A INF2 CPT1A YTHDF3 CLINT1 PSMD6 HSPA9 SNX9 ADAM10 PPP6R3 ECE1 NEDD4L MPZL1 TBC1D15 RAB1B RFTN1 DCUN1D3 PRDX5 C1orf35 NOB1 MAN1A1 CTNNB1 TARDBP DNMT1 AP3D1 MTHFD1L UGDH PDHB TSR1 RHOBTB3 CSNK1G3 THOC2 AARS1 NHERF2 PRKDC IDE TTLL12 EFHD2 PPP1R18 PSMB2 MAP2K1 SCD TRIM65 TBC1D10B PRPS2 EIF4G2 UBA5 HADHB SERPINB5 PA2G4 MCM6 METAP1 NSF NMD3 PGRMC2 ERMP1 KIFBP AGPS PFKM CSNK1A1 TSPO TRAF7 FXR2 LBR AMPD2 UGGT1 PPP1CB HNRNPR POLR2B STIP1 BUB3 RAB21 PSMC1 PDAP1 KIDINS220 TXNRD1 AP3M1 CYB5B MAT2A IQGAP1 TAOK1 TNIK PRKAR1B CAPN2 PKM STAT1 ZC3HAV1 GLB1 ABCF2 HM13 PPFIBP1 CSNK2A2 PI4KA CTSB SBDS ROCK1 TMPO NT5DC1 USP5 CTSD GEMIN4 TCERG1 HARS1 DSG2 ATP6V0A1 TRIP6 CUL1 DNM2 CD2AP CHD4 FERMT1 TARS1 VSNL1 GIPC1 CCT2 ERGIC3 PDXK NMT1 EHD1 HLA-F RAB3B TSN ERO1A EXOC5 CLIC1 ABCC4 TXNDC5 SEC22B MPRIP DYNC1LI1 HACD3 LARP4 CHPF2 PSMD10 PEX11B WARS1 TBC1D24 TMED9 NARS1 MYO1D GTSF1 MDH2 SDC4 HCFC1 TPI1 DNAJC2 AHSA1 GET3 TALDO1 AIMP1 SNTB2 CYC1 SRC SRSF3 RUFY1 GTF2I MISP SRPK1 GEMIN5 KLC1 HPRT1 ATP1B3 FLNA HID1 SND1 RNH1 CAD TNPO2 CTNND1 PSMA4 TXLNG MTHFD2 SEPTIN11 STT3A ALYREF ESD RRM1 THOP1 DHCR7 FASN CTNNA1 PRKAG1 MRPS2 TRA2B RHBDF2 RABGAP1 TCP1 OGT HCCS APP UPF2 RPS6KA1 CYP51A1 PRKCA LYPLA2 CD63 MCM2 ESYT1 RTN4 MALT1 DNMBP UCHL5 ATL3 PFN2 TAP2 ALDOC DNAJB1 TPP1 NAT10 PMM2 SLC38A2 CD151 AFDN G3BP1 MRPL16 ATP6AP2 CTCF RPS13 PC TAGLN2 RPL24 GNA13 GFPT1 RAB5A EIF5B HMGB2 RUVBL2 SORD SUGT1 RPS19 OXSR1 PALD1 UMPS STT3B PLCB3 DOCK7 SNRPD1 MBOAT7 PSMD12 UQCRC2 ERBIN TMEM33 ASS1 PNPLA2 NSUN2 AKAP11 CLPTM1 CALR PPM1G NUP93 ERGIC2 PIP4K2C HNRNPAB RNPEP SMC4 LUC7L2 KARS1 SLC35F2 S100A11 GSTP1 REEP4 EIF4A2 MMS19 EFR3A LDLR NONO OLA1 PPID SLC7A5 SEC24A MDH1 EEF2 SCAMP3 NUMA1 OGA PSMA1 SEC61A1 EIF2AK2 DDB1 SEC23A EIF5 UBA1 NME1 TBCB SRSF7 DHX30 SERPINB1 ELP1 BZW1 TES AGPAT5 USP14 PPP2R5D KIAA1671 TBC1D4 ARF4 MLEC DAD1 RDH11 PPP2R5E ATP2B4 EBNA1BP2 ANKFY1 HLA-A SEC23IP COX4I1 MAP4K4 SRSF1 ATP11A NCEH1 NFKB2 RPN1 ACACA GPS1 ILF3 TMEM161A PREP ESYT2 RECQL FDXR LYN ABCC2 SRGAP2 GSK3B DHX9 DARS1 LMAN1 ARFIP1 PRKCZ VANGL1 CTSZ KPNB1 CAPZB ANXA6 DDX24 ACSL4 RAB43 TMX1 EDC3 RAB13 RAB1A MPP7 CALD1 PRKAR1A MRPL47 DNAAF5 BRAT1 AKAP12 SLC25A24 RTRAF TMEM63B LDHB SRPRA PLPP2 MVP YWHAH PIP4K2A TRIP12 SERPINB9 DKC1 CLIC4 NUP155 DDX21 MAT2B STOM CYB5R3 LSM14A MELTF DCTN4 PSMC3 SYNCRIP TGM2 EZR CNP SLC16A1 ELP3 VPS4B TPP2 NDRG1 RRAS ANKS1A ABCF3 GRTP1 UBE2O MRPS18A NIPSNAP1 PYGB BLMH NTSR1 KRT18 EIF6 ARHGEF1 EIF2S1 LSR SCAMP1 HEXIM1 ABCF1 TACC1 COPE PDCD5 ARFIP2 PSMA5 CDC42BPB USP15 CDK4 H1-10 MYH9 N4BP1 PLEC PPFIA1 SCRIB SNX2 SFPQ ATIC PLCG2 SPTBN1 MAP7D1 ZDHHC13 SEC24C DIAPH1 KYAT3 HNRNPF ASPH TK1 SLC38A1 SYNGR2 DDX23 TPD52L2 OAT LRRC47 SLC12A2 ATG9A OTUB1 FAM171A2 EPCAM DOCK9 RPL37 GAA RAB3A CLCN7 COG5 TMEM43 ACTR3 DCXR UBR4 POMK STX7 ACOT8 ARF6 S100A16 TIMM44 SMS PTPN23 UQCRC1 NOCT EIF3K MRPL44 RAB38 PRDX6 RPSA HNRNPUL1 PGAM5 EPRS1 MYO1B DNM1L TYMS NAA10 GFUS FUS ILF2 TNPO1 CNOT1 TUBB4A UBE2M LDHA PCBP1 PDLIM5 PRKCD ALDH1A3 BCLAF1 GPC1 LPCAT1 MFF DNAJC10 MYO1C COPS4 UTRN KIF5B UBE3A KIF11 SLC39A7 PPME1 AAAS PLS3 GNAI2 TAX1BP1 CDC27 EIF4G1 ZNF579 MAGI1 TUBB6 CALCOCO2 RPL29 SPINT1 ETF1 FUBP1 MAN1B1 SEC31A RAP1GDS1 RPL36 TOP1 MRPL3 TNFRSF10A EEF1A2 MAP1B CHPF CARS1 VPS26A PCCB CTTN VIPAS39 TUBB3 RALA PRRC2A TBC1D10A TCF25 STXBP2 DCK TBC1D2 TOMM34 SNAP23 BPNT1 CCND1 GSR PCMT1 LLGL2 NACA SLC3A2 FLII ARL8B OPA1 PSMC6 EGFL7 NUCLEOLIN EIF3F ISYNA1 MYADM FAU RANGAP1 EDF1 HSPH1 ARHGAP1 SFXN1 TOR1AIP2 EIF4E2 PTBP1 RCN1 XPO7 ADSL GGCT STK11IP COG3 SEPTIN10 GPX8 GLUL YTHDF2 RELA PAPSS1 TLN1 NPC1 MRPL15 RPS12 CLTC CAMK2D CCDC50 IST1 NUDT5 ERGIC1 GNB2 ABCC1 CDC42 ACSL5 AP3B1 RAB7A SLC25A10 PSMD9 SLC16A3 PGP HSPA4 LLGL1 RAB6A DNAJC13 YBX3 UBA6 SLTM STEAP2 SLC29A1 SLC20A1 RAC2 GALE GLG1 NRBP1 RPS18 ATP5F1C AP2A1 DBN1 PRMT1 SRPRB CALCOCO1 DDX5 HDHD5 RAB14 PPP1CA PDLIM7 EGFR NCAPG EPB41L2 EPB41L1 EIF4H EPB41 PTPRA PLD2 FTL MAP4 TCOF1 GNAQ ASMTL SNRNP70 DNAJA2 FARSB TWF2 PES1 COLGALT1 ATP2C1 ENDOD1 LARP1 CCT4 PRPF19 LRRC59 CAPZA1 MAP2K3 FDPS SRM KPNA6 PBK ZFR PABPC4 RPTOR DPYSL2 PDCD6 PSMG2 ALDH18A1 KANK2 UAP1 CFL1 LASP1 SRP68 TSLIG3A GNAI3 KHDRBS1 GNAI1 CALU SEC23B LMAN2L DERL1 JAK1 WDR82 ZC3H4 PPP6C ADIRF EEF1G VASP TNFAIP2 P4HA2 ITM2C ATXN10 TTC1 CSE1L ZCCHC17 COPB1 PFKL MTHFD1 SNX27 GTF3C3 TEX264 BECN1
